Gene lists read by software from the paper's tables and supplementary files (Rummagene). Names were converted to human gene symbols, whatever the organism studied; row order is not kept.

Genes (12): ADAM10, ADAM12, ADAM15, ADAM17, ADAM20, ADAM21, ADAM28, ADAM30, ADAM8, ADAM9, FLT1, PECAM1
Column: ar1796.nxml--Primer_s_name
Caption: Total RNA was extracted directly from RA (n = **1**)  Sequences of the primers used for RT-PCRADAM8ADAM9ADAM10ADAM12ADAM15ADAM17ADAM20ADAM21ADAM28ADAM30VEGFR-1VEGFR-2Neuropilin-1CD31vWFβ-Actin

Paper: PMC1297561
